Paper: PMC6572664
Gene lists read by software from the paper's tables and supplementary files (Rummagene). Names were converted to human gene symbols, whatever the organism studied; row order is not kept.

Column: cerm-2019-46-2-76.nxml--Gene
Caption: and the results for the top 20 affected genes are summarized in Tables 4, **5**  The top 20 statistically significant genes for live birth according to p-valuesMYOCNR4A3FLJ20701BRF1STXBP5LCR1LBTBD11IGSF4LDHAL6BBDNFBTG2EYA2DKFZP686A01247RPS6KA1EPHA1KIAA1345ACACBLOC440508DDX12KIAA1841
Genes (15): BDNF BTG2 RPS6KA1 ACACB STXBP5L SANBR LDHAL6B ABTB3 CADM1 CR1L NR4A3 EPHA1 BRF1 MYOC EYA2
